Paper: PMC2978314
Source: Rummagene, which extracts columns of genes from supplementary tables. Genes are given as human symbols even where the study used another organism, and not in the table's order.

Column: 251_2010_Article_478.nxml--KIR_genes
Caption: of instances of presence or absence of KIR genes that are always associated. Table **1**  Tagging strategy of KIR genes using LD between genes to minimize the number of KIR genes to studyAbsence of KIR3DL1KIR2DL2KIR2DS5KIR2DS3KIR2DL4KIR2DL1KIR2DL2–KIRD2S3
Genes (5): KIR2DL4, KIR2DS5, KIR2DL1, KIR2DL2, KIR2DS3
